Gene lists read by software from the paper's tables and supplementary files (Rummagene). Names were converted to human gene symbols, whatever the organism studied; row order is not kept.

Genes (22): ARID5B, CEBPD, FOXO3, GTF2A1, ICAM1, ID2, MYH1, MYH2, MYH3, MYH7, MYH8, MYOD1, MYOG, NCOA1, NFIB, OTX2, PAX3, PAX7, PLAGL1, SOCS3, SOX17, SOX4
Column: mmc1.pdf-2-Gene_Name; mmc2.pdf-5-Gene_Name

Paper: PMC12790747
